Source: Rummagene, which extracts columns of genes from supplementary tables. Genes are given as human symbols even where the study used another organism, and not in the table's order.

Genes (97): ACOD1, AIF1, BCL2, BTK, BTLA, C1QA, C1QB, CCL21, CCL22, CCL3, CCL3L1, CCL4, CCL8, CD2, CD209, CD38, CD3D, CD3E, CD3G, CD48, CD74, CD83, CEACAM3, CFD, CH25H, CLEC4D, CLEC4E, CPN2, CR1, CSF3R, CTSG, CX3CL1, CXCL10, CXCL9, CXCR1, CXCR2, CXCR3, DEFB1, F11R, FCER2, FCGR2A, FCGR2B, FCGR3A, FCN1, FFAR2, FOS, GATA3, GNLY, GPLD1, GRAP2, HCK, HLA-DQA1, HLA-DQA2, HLA-DRA, HLA-DRB5, IL10, IL1B, IL1RN, ITGAM, ITGB2, ITK, ITLN1, JUN, KLK7, LCK, LEP, LILRA2, LILRB1, LILRB2, LILRB4, LTF, LY86, LYZ, MAPK10, MMP28, MNDA, MS4A2, NFATC2, NFKBIZ, PAX5, PECAM1, PI3, PIK3CG, PLA2G2A, PTPRC, S100A12, S100A8, S100A9, SAA1, SAA2, SAA4, SELE, SELP, SYK, TNF, TRPM2, VAV1
Column: 12967_2020_2611_MOESM9_ESM.xlsx-Sheet1-Table_S4_List_of_highest_upregulated_inflammatory_genes
Caption: expression between preACs and ACs measured in the obese condition (i.e., ‘Obese_Ag-DEGs’) (γ = 0.**9**)  Additional file 9: Table S4. List of highest upregulated inflammatory genes

Paper: PMC7664034
